Source: Rummagene, which extracts columns of genes from supplementary tables. Genes are given as human symbols even where the study used another organism, and not in the table's order.

Genes (5): CD14, CD19, IL3RA, NCAM1, THBD
Column: Data_Sheet_1.PDF-0-Marker

Paper: PMC11468860
